Gene lists read by software from the paper's tables and supplementary files (Rummagene). Names were converted to human gene symbols, whatever the organism studied; row order is not kept.

Genes (43): CLDN11, CTNNA2, KCNQ1, YBX3, TMEM132A, STPG1, OSBPL3, LXN, OAT, CCN5, FAP, MRC2, USH2A, CA12, LAMC2, RAP1GAP, DGAT2, CD6, PLAUR, DAPP1, LMCD1, GLI2, EDN1, COL9A2, PFKP, FBLN1, PKM, IGF1, VSIG2, SYT7, FNIP2, MTMR11, ARSF, ITGA3, CD44, ITM2A, LPAR2, ADAM28, ARHGAP6, ASNS, LAMC3, VCAN, DPEP1
Column: mmc1.pdf-4-Gene; mmc4.pdf-18-Gene

Genes (52): PLAT, RGS1, TMC5, STMN2, DBN1, MDFI, CWH43, TSPAN15, NOL4, PMP22, KCNN2, NFATC4, PPIF, TBC1D30, PIK3IP1, GLRB, GALK1, TLDC2, SOD3, TESC, C7, GALNT7, DLG3, SFRP4, COMP, SLC16A10, PTK7, ARRDC2, CCDC80, MMP2, GHR, IGSF9, RGCC, EEF1A2, CLIP3, SMIM24, AEBP1, ENPP5, PCSK1N, LYZ, COL16A1, NRCAM, UNC93A, COL1A1, PTGDS, FERMT1, CRISP3, IGFALS, CPXM1, IGDCC4, MAP2K6, MDK
Column: mmc1.pdf-5-MOXD1; mmc4.pdf-19-MOXD1

Genes (51): QPCT, CCND2, SLC6A8, HAO2, PRG4, PLVAP, SLC6A11, GRHL1, SSPN, LOXL1, DPPA4, GPR83, MMP24, RGS4, F3, BBOX1, MMP19, EDA2R, MFAP2, RERG, JCHAIN, DNAAF11, EFEMP1, RARRES1, TREH, SLC6A6, HMGCS2, PLAU, NEK11, RASL11B, A4GNT, EGLN3, F13A1, LTBP2, SPP1, CHST10, ZNF541, KRT17, ISLR, TTR, SLC4A3, FGF12, TTPAL, PODNL1, CISH, IFT81, LOXL2, SPECC1, COL5A1, PDE11A, AKR1D1
Column: mmc1.pdf-6-BCHE; mmc4.pdf-20-BCHE

Genes (52): TKFC, ERMN, NCEH1, GOLM1, FGF7, PCNX2, SLC16A3, ST14, ZNF287, DUOX2, DNMT3L, LYPD1, OSR1, TMEM243, NOCT, NACAD, LRRC1, SLC9A5, THSD1, LUM, COL6A2, CTSK, SYT8, CIB2, DPYSL4, ZMYND15, DRC4, FBLN5, TPBG, NTN5, VAV1, PKLR, KRT7, MFGE8, COL4A2, BICD1, VILL, FKBP10, CNKSR2, CCDC102B, ANXA1, N4BP3, ALDOB, INHBE, MICAL1, BOC, PTGES, DIPK2B, CDKN2B, GPC3, GGACT, PCYOX1L
Column: mmc1.pdf-7-PIWIL4; mmc4.pdf-21-PIWIL4

Genes (53): MSX1, CNTNAP3B, SLC16A14, PKN3, IL34, FNDC1, GPSM1, SPINK1, ABR, FZD7, ADCY8, MRAS, DNAAF1, TMEM200A, MELTF, MFAP4, INTS6L, PIP4P2, ZG16B, CPA3, SPINT1, GBP2, CFAP221, TTN, DMKN, KDM8, UCHL1, TTC16, RRAD, NEXN, CDCP1, FBXO41, BRSK1, MAP1A, ELF3, LDHC, ENPP3, AMN, GPX8, CXCL1, PDZK1IP1, GLYATL2, COL1A2, HK2, MST1R, CTHRC1, SLC30A2, ELAPOR2, TENT5B, FANCC, UBASH3A, GPR176, FOXQ1
Column: mmc1.pdf-8-KCNE4; mmc4.pdf-22-KCNE4

Genes (52): CA8, ITGAM, ZG16, MAMDC4, KRT86, COL22A1, MSC, ROBO1, LRFN4, TMEM51, PROCA1, CBX2, SLC22A1, MUC13, ZDHHC13, GPR160, OSCAR, ROR2, TMC4, SPHK1, SLCO3A1, SLCO4C1, ARNT2, HID1, CLCF1, CTXN1, CCL19, MCTP1, TUBA1A, JAKMIP2, SCUBE2, PKIA, TUBB6, ABCA3, MARCHF3, SLC26A9, ASPHD1, P2RY2, VWCE, SLC60A1, EVPL, FUT2, COL8A2, CHST1, ETV4, NCKAP5, SEZ6L2, CACNB3, MAP2K1, SULT1B1, ZNF439, NRG4
Column: mmc1.pdf-9-CERCAM; mmc4.pdf-23-CERCAM

Genes (44): BCL2L15, ZNF763, SYCE3, EPHB3, ZNF607, ACKR1, B3GNT3, AKR1B10, NEU4, SPACA6, KRT81, HLA-DRB5, AGBL4, TMEM119, MEX3B, CSF2RA, ADGRG1, BACE2, ANXA2, HLA-DOA, PNMA3, AHNAK2, XKR9, PKP3, STMN3, SAMD11, PTP4A3, COL13A1, CCDC9B, SEMA4A, DYNC2H1, COL4A1, PNMA8B, PDLIM7, THBS2, MME, TMEM231, FZD2, ZNF677, IER5L, STK39, ZNF93, TACSTD2, B4GALNT4
Column: mmc1.pdf-10-TMTC2; mmc4.pdf-24-TMTC2

Genes (36): FBXO2, ST14, UGT2A1, GDF15, POMZP3, SPART, COX7A1, SLC5A11, SLITRK3, DMKN, HSD17B13, CIDEC, ARG2, FAM9B, SLC44A3, SLC22A17, MUC13, RAMP1, ALDH1L1, VIPR1, CYP2B6, SEMA3B, ADGRA3, GSTM1, LARP6, B3GAT1, SCUBE2, CMYA5, FABP4, SLC6A19, ASPHD1, LRRC61, TMC7, SPINK1, FAHD2B, PCDH9
Column: mmc1.pdf-13-Gene; mmc4.pdf-27-Gene

Genes (46): BMAL2, MCOLN3, VSIG2, EYA2, IL20RA, DBNDD1, PTHLH, PRSS22, RASGRP2, PLEKHB1, FGFR2, ITGA3, USH1C, SLC12A1, PROM1, MOXD1, TESC, FOXC1, MCAM, IGF2BP2, EHD3, CASR, TNFRSF12A, LXN, TTC39A, CFTR, CAPN6, SLC12A2, KCNAB2, EVC, GRAMD1B, SLC26A3, TMEM132A, GRHL2, SYT13, SEL1L3, LAMC2, SEMA3G, LMCD1, PFKP, SH3YL1, VCAN, CD38, CA12, MTMR11, DEPDC1B
Column: mmc1.pdf-14-Gene; mmc4.pdf-28-Gene

Genes (53): CDH6, ENPP5, GNLY, BAMBI, MDFI, ARFGEF3, NIPAL2, SLC5A1, NPTX2, C1orf198, MUC5B, IL2RB, UPK3A, LGI1, ITGB6, PERP, LRRC31, SFRP5, PLEK, TUBB4A, CCL2, TGFB2, LAMA1, CLIP4, RAB36, DBN1, GADD45B, KRT23, SULT1E1, EPCAM, RHOV, RGCC, RND2, TRIM9, VWF, RASAL1, AKAP3, MTHFD1L, PVALB, MS4A6A, WNT2, CLEC4M, SYT10, RGS4, FERMT1, ITGB8, C3orf52, APLP1, GLIS3, RGS2, ESRP1, JAG1, KLF5
Column: mmc1.pdf-15-SLC7A8; mmc4.pdf-29-SLC7A8

Genes (53): DTNA, SOX9, ABCC4, GALNT15, POSTN, ATP13A4, AIF1L, LIF, CLDN10, EMP1, AKR1D1, EDA2R, STK33, POF1B, AP1M2, BEX2, LGALS3, ACE2, TES, SLITRK3, KANK4, FOXJ1, SACK1F, AGAP2, PMEPA1, BICC1, CXCL6, RHBG, ZNF831, FFAR2, GOLM1, GLIS2, VTCN1, SLC6A8, MYRF, ITIH5, SDCBP2, MAP1B, EGR1, PTPN22, RAB25, SOX4, DUSP4, BHLHE41, DPPA4, G6PC1, LOXL1, IL13RA2, PODXL, PLVAP, CHI3L1, APOBEC3A, LRP4
Column: mmc1.pdf-16-TNFSF11; mmc4.pdf-30-TNFSF11

Genes (53): SLC25A25, RDH12, NACAD, CHST9, SLFN13, APCDD1, ILDR1, KCNH3, LGR5, GPC3, KLRF1, NKD2, CDKN2B, KRT7, ADRA2A, SLC44A5, NCAM2, KCNJ16, HS3ST3A1, HSPB8, LMTK3, N4BP3, ANKRD1, PCNX2, MMP7, PAQR5, FXYD2, IGSF3, TNIK, DCDC2, CDH24, RSPO2, CHST4, LOXL4, CH25H, TPM1, TENM4, CDKN2A, SCD5, SIK1, THY1, PDX1, ST14, LRRC1, PLPP2, ITGB7, FGFBP2, CABYR, CNKSR1, TENM2, KCNN3, ANXA3, CAMK4
Column: mmc1.pdf-17-KRT87P; mmc4.pdf-31-KRT87P

Genes (52): CAPN2, SGPP2, CXCR1, SLC34A2, CLIC6, ADORA1, TC2N, ZNF233, STC1, CDS1, SLC18A2, TRPV6, NPM2, F2RL1, CXCL5, RBP7, NDST3, TPPP3, DMKN, HSPA4L, BICDL2, ANKRD55, LARP6, SPINT1, MELTF, SERPINB8, PRKCB, LIPH, PAQR4, CDC20B, FCMR, FRMD7, WNK2, SERPINA12, ELOVL7, PDZK1IP1, TMPRSS3, FCRL3, AVPR1A, B3GNT7, MSX1, NEUROD6, ADCY1, VANGL2, CD200R1, CYP3A7, INAVA, CFAP221, FCGR3B, DIRAS2, RHPN1, SLC22A15
Column: mmc1.pdf-18-HKDC1; mmc4.pdf-32-HKDC1

Genes (51): CTNND2, TMEM150B, TOP6BL, ETV4, CD34, ASPHD1, KRT80, GPR183, KCNK3, SEZ6L2, NPNT, MUC13, CACNB3, SLC49A3, PHLDA3, CXCL8, SPHK1, TMEM125, SLCO2A1, A2M, TMC4, ZPLD1, TNFRSF10C, HAP1, LDHC, OVOL1, B3GNT3, SERPINA9, TRPV3, BDKRB2, CDC42BPG, EVC2, GCNT4, PDGFD, KRT19, CADM2, ID4, GGT6, SEMA3E, CBX2, CLCF1, GPRC5B, LGALS4, ZMAT3, TRAPPC3L, SPINT2, FILIP1L, ERICH5, PRR15L, TMIGD2, CXCR6
Column: mmc1.pdf-19-ACSM1; mmc4.pdf-33-ACSM1

Genes (47): BACE2, ADGRA1, SFTA2, SULT1C2, S1PR5, C6orf132, CLDN7, MAB21L2, C1orf116, KCNJ11, LAYN, ADRA2C, PLXNB3, PDGFA, TIGIT, LDOC1, SLC28A3, COL15A1, GPRIN2, MACC1, SELL, SULT1C4, NCR3, KIF19, ALKAL2, DIPK1C, LRRC55, PRKX, FAM3B, MYBL1, RTL4, B3GALT5, FOXO6, S100A6, CR1L, SRC, AKR1B10, MUC1, ANXA2, MUC6, PKP3, TACSTD2, COL25A1, CLDN4, NQO1, VEPH1, ADGRG1
Column: mmc1.pdf-20-PRF1; mmc4.pdf-34-PRF1

Genes (7): SFRP4, FBLN1, CXCL1, CCL19, MFAP4, AEBP1, NFATC4
Column: mmc2.docx-8-qPCR

Paper: PMC11848773
